Paper: PMC8323604 (part 2 of 2)
Source: Rummagene, which extracts columns of genes from supplementary tables. Genes are given as human symbols even where the study used another organism, and not in the table's order.

Column: peerj-09-11872-s001.xlsx-Reference-24-ENSEMBL_ID
Caption: The detailed proteomic results of each study are presented in **File 1**  The detailed proteomic results of each study  Click here for additional data file
Genes (792): A1BG, A2M, ABCF1, ABHD14B, ABI1, ACOT11, ACTB, ACTBL2, ACTN1, ACTN4, ACTR2, ACTR3, ACTR3B, ACY1, ADGRB3, ADSS2, AGR2, AGRN, AHCY, AHCYL1, AIMP1, AKR1A1, AKR1B1, AKR1C1, AKR1C2, AKR1C3, ALB, ALDH1L1, ALDH9A1, ALDOB, AMBP, ANGPTL2, ANGPTL6, ANKS1A, ANP32A, ANP32B, ANP32E, ANXA10, ANXA11, ANXA2, ANXA3, ANXA4, ANXA5, ANXA9, AP3B1, AP3D1, APCS, APLP2, APOA1, APOA2, APOA4, APOB, APOC3, APOD, APOE, APOL1, APOM, APP, ARCN1, ARF1, ARF3, ARF4, ARF5, ARHGDIB, ARHGEF10L, ARPC4, ASAH1, ASS1, ATAD5, ATIC, ATP1A1, ATP1A2, ATP2A2, ATP2A3, ATP2B2, ATP5F1A, ATP5F1B, ATP6AP2, ATP6V1A, ATP6V1B2, AZU1, B2M, BANF1, BCL9L, BDH2, BGN, BLVRB, BOD1L1, BTF3, C1QA, C1QB, C1QBP, C1QC, C1R, C1S, C2, C3, C4A, C4B, C4BPA, C4BPB, C5, C6, C7, C8B, C9, CA1, CA2, CACNG8, CALR, CAMK2D, CAMP, CAND1, CANX, CAP1, CAPN1, CAPNS1, CAPS, CARMIL3, CAT, CBR1, CBX3, CCDC6, CCT2, CCT3, CCT4, CCT5, CCT6A, CCT7, CCT8, CD44, CD55, CD74, CD84, CDC42, CDH1, CDH15, CEACAM6, CEACAM8, CEND1, CFB, CFH, CFHR1, CFHR5, CFL1, CHGB, CISD1, CKB, CLEC3B, CLIC1, CLNS1A, CLTC, CLU, CMBL, CNDP2, COL14A1, COL15A1, COL18A1, COL5A1, COL6A1, COMP, COMT, COPA, COPB2, COPG1, COPG2, COPS4, CORO1A, CORO1B, CP, CPB2, CPQ, CPVL, CRYAB, CRYL1, CSDE1, CST3, CSTB, CTNNA1, CTNND1, CTSB, CTSC, CTSD, CTSG, CTSL, CTSZ, CYB5A, CYFIP1, DACT3, DARS1, DBNL, DCD, DCXR, DDAH1, DDAH2, DDOST, DDX1, DDX17, DDX3X, DDX3Y, DEFA1, DEFA4, DEFB1, DHRS2, DHX15, DHX9, DNAJA1, DNAJA2, DNASE2, DNM1L, DNM2, DPEP1, DPT, DPYD, DPYS, DSC2, DSPP, DSTN, DYNC1H1, ECHS1, EEA1, EEF1A1, EEF1B2, EEF1D, EEF1E1, EEF1G, EEF2, EFTUD2, EGF, EHD4, EIF2S3, EIF3A, EIF3B, EIF3C, EIF3D, EIF3E, EIF3F, EIF3I, EIF3L, EIF3M, EIF4A1, EIF4A2, EIF5, EIF5A, EIF5AL1, EIF5B, ELANE, EML4, ENO1, EPB41L1, EPDR1, EPPK1, EPRS1, EPX, ERC2, ERLIN1, EZR, F10, F11, F12, F13A1, F2, F5, F7, F9, FARSA, FASN, FBLN1, FBN1, FCN2, FCN3, FERMT3, FETUB, FGA, FGB, FGG, FGL2, FKBP4, FN1, FRRS1, FSTL4, FSTL5, FTCD, G3BP1, G6PD, GAA, GALE, GALNT18, GANAB, GAPDH, GAPDHS, GAS6, GCLC, GCLM, GDF15, GDI2, GDPD3, GFAP, GFPT1, GFUS, GGH, GLCCI1, GM2A, GMFG, GNAI1, GNAI2, GNB1, GNB2, GNL1, GPC3, GPC4, GPI, GPS1, GPX1, GRHPR, GRN, GSN, GSPT1, GSPT2, GSR, GSTA1, GSTA3, GSTM3, GSTP1, GTF2A1, H2AJ, H2BC1, H2BC12L, H2BC3, H4C14, H4C6, HABP2, HADHA, HADHB, HBA1, HBA2, HBB, HBD, HBE1, HBG1, HBG2, HK2, HK3, HLA-A, HMGB1, HMGB2, HMGCS2, HNRNPA0, HNRNPA1, HNRNPA2B1, HNRNPC, HNRNPD, HNRNPF, HNRNPH1, HNRNPK, HNRNPL, HNRNPM, HNRNPR, HOXB3, HP, HPGD, HPR, HPX, HRG, HSD17B4, HSP90AA1, HSP90AB1, HSP90B1, HSPA4, HSPA5, HSPA8, HSPB1, HSPD1, HSPG2, HSPH1, HYOU1, IARS1, IDH2, IGFALS, IGLL5, IGSF8, ILK, IMPDH2, IQGAP1, ISM2, ITGAM, ITGB2, ITIH1, ITIH2, ITIH4, ITM2B, JMJD8, JUP, KHK, KIAA0753, KIF13B, KIF23, KIF5B, KLKB1, KNG1, KPNB1, KRT1, KRT10, KRT13, KRT14, KRT15, KRT16, KRT17, KRT18, KRT19, KRT2, KRT3, KRT31, KRT5, KRT6A, KRT6B, KRT6C, KRT7, KRT77, KRT8, KRT80, KRT81, KRT84, KRT85, KRT9, LAMA3, LAMC1, LAP3, LARS1, LCN2, LDB3, LDHA, LDHB, LGALS3BP, LHB, LIMA1, LMAN1, LMAN2, LMNA, LPA, LRP2, LRRC47, LTA4H, LTF, LUC7L2, LY6D, LYZ, MAD1L1, MAN1A1, MAP2K3, MARS1, MASP2, MDH1, MED30, MELTF, MFAP4, MIF, MLEC, MMP9, MMRN2, MNDA, MPO, MPST, MSN, MTHFD1, MUC16, MVP, MXRA8, MYH10, MYH14, MYH9, MYL12A, MYL6, MYO1C, MYO6, NACA, NAGK, NAGS, NAMPT, NAP1L1, NAP1L4, NAPA, NAPSA, NBEAL2, NECTIN2, NEURL4, NIBAN2, NID1, NIT2, NME1, NONO, NPC2, NPM1, NSF, NT5C2, NUCB1, NUCLEOLIN, NUTF2, OLA1, ORM1, ORM2, OSTF1, OTOG, OTUB1, P4HB, PABPC4, PAFAH1B1, PAFAH1B2, PAFAH1B3, PAM, PCBP1, PCBP2, PCDHB10, PCDHGA3, PCDHGC3, PCYOX1, PDCD6IP, PDIA3, PDIA4, PDXDC1, PDXK, PEPD, PFKL, PFKM, PFKP, PFN1, PFN2, PGAM1, PGD, PGK1, PGLS, PGLYRP1, PHB1, PHGDH, PHPT1, PIP, PKM, PLD3, PLEC, PLG, PNP, PON1, PPIA, PPIB, PPL, PPP1CA, PPP1CB, PPP1R7, PPP2CA, PPP2CB, PPP2R1A, PPP2R2A, PPP2R2D, PRDX1, PRDX2, PRDX3, PRDX6, PREP, PRG2, PRG3, PRKCSH, PROC, PROCR, PROS1, PROZ, PRTN3, PSAP, PSCA, PSMA2, PSMA3, PSMA5, PSMB5, PSMC1, PSMC3, PSMC5, PSMC6, PSMD1, PSMD11, PSMD12, PSME2, PTBP1, PTER, PTGDS, PTGES3, PTGR1, PTK6, PTMS, PTPN13, PTPN6, PURA, PYGB, PYGL, QARS1, RAB10, RAB11A, RAB1A, RAB7A, RAC1, RAC2, RACK1, RAN, RANGAP1, RAP1A, RAP1B, RARS1, RBP4, RCC2, RELCH, RETN, RHOA, RHOB, RHOC, RIC8A, RNASE2, RNASE3, RNPEP, ROBO4, RPL14, RPL15, RPL18, RPL23A, RPL3, RPL32, RPL5, RPL7A, RPLP0, RPLP1, RPLP2, RPN1, RPN2, RPS10, RPS2, RPS23, RPS27A, RPS3, RPS3A, RPS4X, RPS5, RPS6, RPS7, RPS8, RPSA, RUVBL2, S100A11, S100A12, S100A2, S100A6, S100A8, S100A9, S100P, SAV1, SCPEP1, SDC1, SDC4, SDHA, SECTM1, SEPTIN2, SEPTIN9, SERPINA1, SERPINA10, SERPINA3, SERPINA4, SERPINA5, SERPINA6, SERPINA7, SERPINB1, SERPINC1, SERPIND1, SERPINF1, SERPINF2, SERPING1, SERPINH1, SET, SETSIP, SFN, SH3GLB2, SIAE, SIK3, SIX3, SKOR1, SLC4A1, SLC9C1, SND1, SOD1, SOD3, SOX11, SOX4, SPOCK2, SPP1, SPP2, SPTAN1, SPTBN1, SPTLC1, SRC, SREK1, SRP68, SRSF1, SRSF10, SRSF11, SRSF2, SRSF3, SRSF6, SRSF7, SRSF8, SSB, SSH3, SSR1, ST13, STAT1, STAT6, STK24, STK26, STK39, SUB1, SUCLG1, SUSD2, TACSTD2, TCP1, TEK, TF, TGM2, THBS1, THBS2, THBS4, TICAM2, TJP2, TKT, TLN1, TNC, TPI1, TPM3, TPP1, TRA2A, TRA2B, TRIM16, TRIM25, TTLL12, TTN, TTR, TUBA1B, TUBA1C, TUBA4A, TUBB, TUBB2A, TUBB2B, TUBB3, TUBB4A, TUBB4B, TUBB6, U2AF2, UBA1, UBA52, UBA7, UBE2H, UBR4, UCHL3, UGP2, UGT1A1, UGT1A6, UMOD, UPK2, UPK3A, UQCRC2, USO1, USP31, USP5, VCL, VCP, VDAC1, VMO1, VPS13C, VPS35, VPS4B, VTN, VWA1, WASHC5, WDR1, XPO1, XRCC5, XRCC6, YBX2, YWHAB, YWHAE, YWHAG, YWHAH, YWHAQ, ZAN, ZFAND4, ZNF169, ZNF281, ZNF282, ZRANB1

Column: peerj-09-11872-s001.xlsx-Reference-25-Gene_name
Caption: The detailed proteomic results of each study are presented in **File 1**  The detailed proteomic results of each study  Click here for additional data file
Genes (48): ACTB, AGRN, ALB, APCS, APLP2, APOD, APOE, APP, ASS1, DCD, DEFA1, DHRS2, DNAH7, DSG1, DSP, EEF1A1, EGF, EPX, F2, GAS6, GFAP, GGH, GM2A, GPC3, GSTM3, H4C14, HBB, HSP90AA1, HSP90B1, JUP, KRT1, MAN1A1, MASP2, NACA, PROS1, PROZ, RPL22, S100A8, SDC4, SEMG1, SET, SOD3, SPP1, SPP2, TPP1, TUBA1C, TUBB4B, UMOD

Column: peerj-09-11872-s001.xlsx-Reference-25-ENSEMBL_ID
Caption: The detailed proteomic results of each study are presented in **File 1**  The detailed proteomic results of each study  Click here for additional data file
Genes (46): ACTB, AGRN, APCS, APLP2, APOD, APOE, APP, ASS1, DCD, DEFA1, DHRS2, DNAH7, DSG1, DSP, EEF1A1, EGF, EPX, F2, GAS6, GFAP, GGH, GM2A, GPC3, GSTM3, H4C14, HBB, HSP90AA1, HSP90B1, JUP, KRT1, MAN1A1, MASP2, NACA, PROS1, PROZ, RPL22, SDC4, SEMG1, SET, SOD3, SPP1, SPP2, TPP1, TUBA1C, TUBB4B, UMOD

Column: peerj-09-11872-s001.xlsx-Reference-26-Gene_name
Caption: The detailed proteomic results of each study are presented in **File 1**  The detailed proteomic results of each study  Click here for additional data file
Genes (353): A1BG, A2M, ABHD14B, ACTR2, ACY1, ADAMTS20, AFM, AGL, AGRN, AHCY, AHSG, AKR1A1, AKR1B1, AKR1E2, AKR7A3, ALB, ALDH1L1, AMBP, ANGPTL2, ANKAR, AOC1, APCS, APLP2, APOA1, APOA4, APOB, APOD, APOE, ARF4, ARHGDIB, ARHGEF39, ARMC6, ARPC1B, ASAH1, ASAP1, ASS1, ATIC, ATP1A2, ATP5F1A, ATP5F1B, ATP6AP2, AZU1, B2M, BBOX1, BGN, C1QC, C1QL1, C1orf141, C3, C3orf62, C4BPA, C8B, C9, CA1, CA2, CACNG8, CALR, CANX, CBR1, CBR3, CCNE2, CCT2, CCT3, CELSR3, CFAP70, CFB, CFL1, CKAP2, CKB, CLIC1, CLIP1, CLTC, CLU, CNDP2, COL15A1, COL6A1, COMT, COPA, COX15, CPB2, CPVL, CPXM2, CRYL1, CSF1R, CSMD2, CTSB, CTSD, CTSG, CTSZ, DDAH2, DHRS2, DSC1, DSC3, DSP, DSTN, DYNC1H1, EEF1A1, EEF1B2, EEF1D, EEF1G, EEF2, EFTUD2, EGF, EHD4, EMX1, EPX, EXOC1, EZR, F10, F11, F12, F13A1, F2, F7, F9, FASN, FCN2, FERMT3, FGA, FGB, FGG, FGL2, FN1, FRMD5, FTCD, GALNT9, GANAB, GAPDH, GAR1, GAS6, GCLM, GFUS, GGH, GPC1, GPC3, GPC4, GPI, GPR31, GRHL1, GRHPR, GRM4, GRN, GSE1, GSN, GSTM3, GSTP1, GTF3C3, H4C14, H4C9, HBA1, HBA2, HBB, HBD, HELLS, HIVEP1, HLF, HMGB1, HMGB2, HMGCS2, HNRNPM, HOXA4, HP, HPGD, HPX, HRG, HSP90AA1, HSP90AB1, HSP90B1, HSPA1L, HSPA5, HSPA8, HSPB1, HSPD1, HSPG2, HTT, IGFALS, IGFLR1, IQGAP1, IRF5, ITIH1, ITIH2, ITIH4, KCNJ10, KIF1B, KIF3C, KL, KNG1, LAMC2, LCN2, LCT, LDHA, LIG1, LMAN2, LMNA, LRP1B, LRP2, LRRC47, LRRC8D, LTA4H, LYZ, MAN1A1, MAN2A1, MAP3K8, MAPK1, MAPK4, MASP2, MDH1, MGP, MLLT6, MNDA, MPO, MRPL1, MSN, MTHFD1, MYEF2, MYH9, MYL6, NACA, NADSYN1, NAPA, NAPSA, NAV2, NBAS, NECTIN3, NEDD1, NEU1, NID1, NIPAL3, NKTR, NLRP4, NPM1, NUCLEOLIN, NUDCD2, P4HB, PACS1, PAFAH1B1, PCDHB3, PDZD2, PFN1, PGD, PGK1, PGLS, PKM, PLCB2, PLG, PLOD1, PLOD3, PLS3, PON1, PON2, PON3, PPIA, PPIB, PPIC, PRDX2, PRG2, PRG3, PROC, PROS1, PROZ, PSMB6, PTER, PTMA, PTMS, PTPRS, RAC2, RASAL1, RELN, RETN, RNASE2, RNASE3, RNF44, RP1, RPL11, RPL7, RPLP0, RPLP1, RPLP2, RPS3, RPSA, RTF1, S100A6, S100A8, S100A9, SCAPER, SCN9A, SDC1, SDC4, SDK1, SECTM1, SERPINA1, SERPINA3, SERPINA4, SERPINA5, SERPINB1, SERPINC1, SERPIND1, SERPINF1, SERPINF2, SERPING1, SET, SGCE, SIRAL2, SLC9A6, SMAD7, SOD3, SORL1, SPECC1L, SPP1, SPP2, SRSF1, SRSF10, SRSF2, SRSF3, SRSF5, SRSF6, SRSF7, SUB1, TBCD, TBX3, TCP1, TF, TGM2, THBS1, TKFC, TMC3, TNXB, TPI1, TPP1, TRA2B, TRAP1, TRIML1, TTR, TUBB, TUBB3, TUBB4B, TUT4, UBA1, UGP2, UGT1A6, UMOD, UNC5A, UPF2, VANGL1, VCP, VMO1, VPS35, VSX1, VTN, WDR1, WDR47, WNT8B, WWC3

Column: peerj-09-11872-s001.xlsx-Reference-26-ENSEMBL_ID
Caption: The detailed proteomic results of each study are presented in **File 1**  The detailed proteomic results of each study  Click here for additional data file
Genes (360): A1BG, A2M, ABHD14B, ACTR2, ACY1, ADAMTS20, AFM, AGL, AGRN, AHCY, AHSG, AKR1A1, AKR1B1, AKR1E2, AKR7A3, ALB, ALDH1L1, AMBP, ANGPTL2, ANKAR, AOC1, APCS, APLP2, APOA1, APOA4, APOB, APOD, APOE, APP, ARF4, ARHGDIB, ARHGEF39, ARMC6, ARPC1B, ASAH1, ASAP1, ASS1, ATIC, ATP1A2, ATP5F1A, ATP5F1B, ATP6AP2, AZU1, B2M, BBOX1, BGN, C1QC, C1QL1, C1orf141, C3, C3orf49, C3orf62, C4BPA, C8B, C9, CA1, CA2, CACNG8, CALR, CANX, CBR1, CBR3, CCNE2, CCT2, CCT3, CELSR3, CFB, CFL1, CKAP2, CKB, CLIC1, CLIP1, CLTC, CLU, CNDP2, COL15A1, COL18A1, COL6A1, COMT, COPA, COX15, CPB2, CPVL, CPXM2, CRYL1, CSF1R, CSMD2, CTSB, CTSD, CTSG, CTSZ, DDAH2, DHRS2, DSC1, DSC3, DSP, DSTN, DYNC1H1, EEF1A1, EEF1B2, EEF1D, EEF1G, EEF2, EFTUD2, EGF, EHD4, EMX1, ENO1, EPX, EXOC1, EZR, F10, F11, F12, F13A1, F2, F7, F9, FASN, FCN2, FERMT3, FGA, FGB, FGG, FGL2, FN1, FRMD5, FTCD, GALNT9, GANAB, GAPDH, GAR1, GAS6, GCLM, GFUS, GGH, GPC1, GPC3, GPC4, GPI, GPR31, GRHL1, GRHPR, GRM4, GRN, GSE1, GSN, GSTM3, GSTP1, GTF3C3, H4C14, H4C9, HBA1, HBA2, HBB, HBD, HELLS, HIVEP1, HLF, HMGB1, HMGB2, HMGCS2, HNRNPM, HOXA4, HP, HPGD, HPX, HRG, HSP90AA1, HSP90AB1, HSP90B1, HSPA1L, HSPA5, HSPA8, HSPB1, HSPD1, HSPG2, HTT, IGFALS, IGFLR1, IQGAP1, IRF5, ITIH1, ITIH2, ITIH4, KCNJ10, KIF1B, KIF3C, KL, KNG1, LAMC2, LCN2, LDHA, LIG1, LMAN2, LMNA, LRP1B, LRP2, LRRC47, LRRC8D, LTA4H, LTF, LYZ, MAN1A1, MAN2A1, MAP3K8, MAPK1, MAPK4, MASP2, MDH1, MGP, MLLT6, MNDA, MPO, MRPL1, MSN, MTHFD1, MYEF2, MYH9, MYL6, NACA, NADSYN1, NAPA, NAPSA, NAV2, NBAS, NECTIN3, NEDD1, NEU1, NID1, NIPAL3, NKTR, NLRP4, NPM1, NUCLEOLIN, NUDCD2, P4HB, PACS1, PAFAH1B1, PCDHB3, PDZD2, PFN1, PGD, PGK1, PGLS, PKM, PLCB2, PLG, PLOD1, PLOD3, PLS3, PON1, PON2, PON3, PPIA, PPIB, PPIC, PRDX2, PRG2, PRG3, PROC, PROS1, PROZ, PSAP, PSMB6, PTER, PTMA, PTMS, PTPRS, RAC2, RASAL1, RELN, RETN, RNASE2, RNASE3, RNF44, RP1, RPL11, RPL7, RPLP0, RPLP1, RPLP2, RPS3, RPSA, RTF1, S100A6, S100A8, S100A9, SCAPER, SCN9A, SDC1, SDC4, SDK1, SECTM1, SERPINA1, SERPINA3, SERPINA4, SERPINA5, SERPINB1, SERPINC1, SERPIND1, SERPINF1, SERPINF2, SERPING1, SET, SGCE, SIRAL2, SLC9A6, SMAD7, SOD3, SORL1, SPECC1L, SPP1, SPP2, SRSF1, SRSF10, SRSF2, SRSF3, SRSF5, SRSF6, SRSF7, SUB1, TBCD, TBX3, TCP1, TF, TGM2, THBS1, TKFC, TMC3, TNXB, TPI1, TPP1, TRA2B, TRAP1, TRIML1, TTN, TTR, TUBB, TUBB3, TUBB4B, TUT4, UBA1, UGP2, UGT1A6, UMOD, UNC5A, UPF2, VANGL1, VCP, VMO1, VPS13B, VPS35, VSX1, VTN, WDR1, WDR47, WNT8B, WWC3, YWHAZ

Column: peerj-09-11872-s001.xlsx-Total_proteins-Proteins_ralated_ENSEMBL_ID
Caption: The detailed proteomic results of each study are presented in **File 1**  The detailed proteomic results of each study  Click here for additional data file
Genes (1179): A1BG, A2M, ABCD4, ABCF1, ABHD14B, ABI1, ACOT11, ACP3, ACTA1, ACTA2, ACTB, ACTBL2, ACTC1, ACTG1, ACTN1, ACTN4, ACTR2, ACTR3, ACTR3B, ACY1, ADAMTS20, ADGRB3, ADSS2, AFM, AGL, AGR2, AGRN, AGT, AHCY, AHCYL1, AHSG, AIMP1, AKNA, AKR1A1, AKR1B1, AKR1C1, AKR1C2, AKR1C3, AKR1E2, AKR7A3, ALAS1, ALB, ALDH1L1, ALDH9A1, ALDOA, ALDOB, AMBP, ANGPTL2, ANGPTL6, ANKAR, ANKRD30A, ANKS1A, ANP32A, ANP32B, ANP32E, ANPEP, ANXA1, ANXA10, ANXA11, ANXA2, ANXA3, ANXA4, ANXA5, ANXA6, ANXA9, AOC1, AP3B1, AP3D1, APCS, APLP2, APOA1, APOA2, APOA4, APOB, APOC1, APOC2, APOC3, APOD, APOE, APOH, APOL1, APOM, APP, ARCN1, ARF1, ARF3, ARF4, ARF5, ARFIP1, ARHGDIA, ARHGDIB, ARHGEF10L, ARHGEF39, ARMC6, ARPC1B, ARPC4, ARSI, ASAH1, ASAP1, ASB17, ASL, ASPM, ASS1, ATAD5, ATIC, ATP1A1, ATP1A2, ATP2A2, ATP2A3, ATP2B2, ATP5F1A, ATP5F1B, ATP6AP2, ATP6V0C, ATP6V1A, ATP6V1B2, AZU1, B2M, BANF1, BBOX1, BCL6B, BCL9L, BDH2, BGN, BLVRB, BOD1L1, BPI, BRCA1, BTF3, C1QA, C1QB, C1QBP, C1QC, C1QL1, C1R, C1S, C1orf141, C2, C3, C3orf49, C3orf62, C4A, C4B, C4BPA, C4BPB, C5, C6, C7, C8B, C9, CA1, CA2, CACNA1C, CACNG8, CALR, CAMK2D, CAMP, CAND1, CANX, CAP1, CAPG, CAPN1, CAPNS1, CAPS, CARMIL3, CASP14, CAT, CBR1, CBR3, CBX3, CCDC178, CCDC6, CCDC78, CCDC88A, CCNE2, CCT2, CCT3, CCT4, CCT5, CCT6A, CCT7, CCT8, CD14, CD180, CD44, CD55, CD59, CD63, CD74, CD82, CD84, CDC37, CDC42, CDH1, CDH11, CDH15, CEACAM1, CEACAM5, CEACAM6, CEACAM8, CEL, CELSR3, CEND1, CEP192, CFAP97, CFB, CFH, CFHR1, CFHR5, CFL1, CHGB, CISD1, CKAP2, CKB, CKMT2, CLEC3B, CLIC1, CLIP1, CLIP2, CLNS1A, CLTC, CLU, CLUL1, CMBL, CNDP2, COL12A1, COL14A1, COL15A1, COL18A1, COL1A1, COL1A2, COL3A1, COL4A3, COL5A1, COL6A1, COL6A2, COL6A3, COMP, COMT, COPA, COPB2, COPG1, COPG2, COPS4, CORO1A, CORO1B, COX15, CP, CPB2, CPE, CPQ, CPVL, CPXM2, CRNN, CRYAB, CRYL1, CSDE1, CSF1R, CSMD2, CSPG4, CST3, CSTA, CSTB, CSTF3, CTNNA1, CTNND1, CTSB, CTSC, CTSD, CTSG, CTSL, CTSZ, CUBN, CYB5A, CYFIP1, CYP4X1, DAAM1, DACT1, DACT3, DARS1, DBNL, DCD, DCN, DCXR, DDAH1, DDAH2, DDN, DDOST, DDX1, DDX17, DDX3X, DDX3Y, DDX53, DEFA1, DEFA3, DEFA4, DEFB1, DEK, DENND5A, DHRS2, DHX15, DHX9, DNAH7, DNAJA1, DNAJA2, DNASE2, DNM1L, DNM2, DPEP1, DPT, DPYD, DPYS, DSC1, DSC2, DSC3, DSG1, DSP, DSPP, DSTN, DTNB, DYNC1H1, DYNC1LI2, ECHS1, ECPAS, EEA1, EEF1A1, EEF1B2, EEF1D, EEF1E1, EEF1G, EEF2, EFEMP1, EFEMP2, EFTUD2, EGF, EGFR, EHD4, EIF2S3, EIF3A, EIF3B, EIF3C, EIF3D, EIF3E, EIF3F, EIF3I, EIF3L, EIF3M, EIF4A1, EIF4A2, EIF5, EIF5A, EIF5AL1, EIF5B, ELANE, ELF2, EML4, EMX1, ENO1, EPB41L1, EPB41L3, EPDR1, EPPK1, EPRS1, EPX, ERC2, ERLIN1, EVC2, EXOC1, EZR, F10, F11, F12, F13A1, F2, F5, F7, F9, FABP4, FABP5, FARSA, FASN, FBLN1, FBLN5, FBN1, FBP1, FBXL18, FBXO2, FCN2, FCN3, FER1L5, FERMT3, FETUB, FGA, FGB, FGG, FGL2, FKBP4, FLG, FLG2, FLNB, FLNC, FN1, FRMD5, FRMPD3, FRRS1, FSTL4, FSTL5, FTCD, FTH1, FTL, G3BP1, G6PD, GAA, GALE, GALNT18, GALNT9, GANAB, GAPDH, GAPDHS, GAR1, GAS6, GC, GCLC, GCLM, GDF15, GDI2, GDPD3, GFAP, GFPT1, GFUS, GGCT, GGH, GIGYF2, GLCCI1, GM2A, GMFG, GNAI1, GNAI2, GNB1, GNB2, GNL1, GP1BA, GPC1, GPC3, GPC4, GPI, GPKOW, GPLD1, GPR31, GPS1, GPX1, GRHL1, GRHPR, GRM4, GRN, GSE1, GSN, GSPT1, GSPT2, GSR, GSTA1, GSTA3, GSTM3, GSTP1, GTF2A1, GTF2IRD1, GTF3C3, H1-6, H2AC12, H2AC20, H2AC8, H2AJ, H2AZ1, H2AZ2, H2BC1, H2BC12L, H2BC13, H2BC21, H2BC3, H3-3A, H3-5, H3C14, H4C11, H4C14, H4C15, H4C6, H4C9, HABP2, HADHA, HADHB, HBA1, HBA2, HBB, HBD, HBE1, HBEGF, HBG1, HBG2, HDAC1, HELLS, HGSNAT, HIVEP1, HK2, HK3, HKDC1, HLA-A, HLA-B, HLA-DRA, HLF, HMCN1, HMGB1, HMGB2, HMGCLL1, HMGCS2, HNRNPA0, HNRNPA1, HNRNPA2B1, HNRNPC, HNRNPD, HNRNPF, HNRNPH1, HNRNPK, HNRNPL, HNRNPM, HNRNPR, HOXA4, HOXB3, HP, HPGD, HPR, HPX, HRG, HRNR, HSD17B4, HSP90AA1, HSP90AB1, HSP90B1, HSPA1L, HSPA4, HSPA5, HSPA6, HSPA8, HSPB1, HSPD1, HSPG2, HSPH1, HTT, HYAL1, HYOU1, IARS1, IDH2, IGF1, IGFALS, IGFBP5, IGFLR1, IGLL5, IGSF8, ILK, IMPDH2, IQGAP1, IRF5, ISM2, ITGAM, ITGB2, ITIH1, ITIH2, ITIH4, ITLN1, ITM2B, JCHAIN, JMJD8, JUP, KCNJ10, KCNK7, KCNMB2, KHK, KIAA0753, KIF13B, KIF1A, KIF1B, KIF23, KIF3A, KIF3C, KIF5B, KL, KLK7, KLKB1, KNG1, KPNB1, KRT1, KRT10, KRT13, KRT14, KRT15, KRT16, KRT17, KRT18, KRT19, KRT2, KRT3, KRT31, KRT4, KRT5, KRT6A, KRT6B, KRT6C, KRT7, KRT73, KRT75, KRT77, KRT79, KRT8, KRT80, KRT81, KRT84, KRT85, KRT9, L3MBTL2, LAMA3, LAMC1, LAMC2, LAMP1, LAMP2, LAP3, LARS1, LCAT, LCN1, LCN2, LCP1, LDB3, LDHA, LDHB, LGALS1, LGALS3BP, LGALS7B, LHB, LIG1, LIMA1, LMAN1, LMAN2, LMNA, LPA, LRP1, LRP1B, LRP2, LRRC47, LRRC8D, LTA4H, LTF, LUC7L2, LUM, LY6D, LYZ, MAD1L1, MALRD1, MAN1A1, MAN2A1, MAP2K3, MAP3K8, MAP7D2, MAP7D3, MAPK1, MAPK4, MARS1, MASP2, MCM10, MDH1, MDH2, MED30, MELTF, MFAP4, MGP, MIB2, MICALL2, MIDEAS, MIF, MLEC, MLLT6, MMP9, MMRN2, MNDA, MPO, MPST, MRNIP, MRPL1, MRPL12, MSN, MTHFD1, MUC1, MUC16, MVP, MXRA8, MYEF2, MYH10, MYH14, MYH9, MYL1, MYL12A, MYL6, MYO1C, MYO5B, MYO6, NAA25, NACA, NADSYN1, NAGK, NAGS, NALCN, NAMPT, NAP1L1, NAP1L4, NAPA, NAPSA, NAV2, NBAS, NBEAL2, NECTIN2, NECTIN3, NEDD1, NELFB, NEU1, NEURL4, NIBAN2, NID1, NIPAL3, NIT2, NKTR, NLRP4, NME1, NONO, NPC2, NPM1, NPM3, NSF, NT5C2, NUCB1, NUCLEOLIN, NUDCD2, NUTF2, OBSCN, OLA1, ORC4, ORM1, ORM2, OSTF1, OTOA, OTOG, OTUB1, P4HB, PABPC4, PACS1, PAFAH1B1, PAFAH1B2, PAFAH1B3, PAM, PAN3, PCBP1, PCBP2, PCDHB10, PCDHB3, PCDHGA3, PCDHGC3, PCYOX1, PDCD6IP, PDIA3, PDIA4, PDIA6, PDXDC1, PDXK, PDZD2, PEBP1, PEPD, PEX1, PFKL, PFKM, PFKP, PFN1, PFN2, PGAM1, PGD, PGK1, PGLS, PGLYRP1, PHACTR4, PHB1, PHF14, PHGDH, PHIP, PHPT1, PIGR, PIP, PKHD1, PKM, PLAU, PLAUR, PLCB2, PLD3, PLEC, PLG, PLOD1, PLOD3, PLS3, PNP, POLK, PON1, POSTN, PPIA, PPIB, PPIC, PPL, PPP1CA, PPP1CB, PPP1R7, PPP2CA, PPP2CB, PPP2R1A, PPP2R2A, PPP2R2D, PRDX1, PRDX2, PRDX3, PRDX6, PREP, PRG2, PRG3, PRG4, PRKAB2, PRKAR2A, PRKCSH, PROC, PROCR, PROS1, PROZ, PRTN3, PRX, PSAP, PSCA, PSMA2, PSMA3, PSMA5, PSMB5, PSMB6, PSMC1, PSMC3, PSMC5, PSMC6, PSMD1, PSMD11, PSMD12, PSME2, PTBP1, PTER, PTGDS, PTGES3, PTGR1, PTK2B, PTK6, PTMA, PTMS, PTPN13, PTPN6, PTPRS, PURA, PWP2, PYGB, PYGL, QARS1, QPCT, RAB10, RAB11A, RAB13, RAB15, RAB1A, RAB33B, RAB6A, RAB7A, RAC1, RAC2, RACK1, RAD50, RAN, RANGAP1, RAP1A, RAP1B, RARS1, RASAL1, RBP4, RCC2, RDX, RELCH, RELN, RETN, RGS22, RGS9, RHBDF1, RHOA, RHOB, RHOC, RIC8A, RIF1, RNASE2, RNASE3, RNF44, RNGTT, RNPEP, ROBO4, ROCK1, RP1, RPL11, RPL12, RPL14, RPL15, RPL18, RPL22, RPL23A, RPL29, RPL3, RPL32, RPL5, RPL7, RPL7A, RPL8, RPLP0, RPLP1, RPLP2, RPN1, RPN2, RPS10, RPS2, RPS23, RPS27A, RPS3, RPS3A, RPS4X, RPS5, RPS6, RPS7, RPS8, RPSA, RTF1, RUVBL2, S100A10, S100A11, S100A12, S100A2, S100A6, S100A7, S100A8, S100A9, S100P, SAFB, SAV1, SBSN, SCAPER, SCN9A, SCPEP1, SDC1, SDC4, SDE2, SDHA, SDK1, SECTM1, SEMG1, SEPTIN2, SEPTIN9, SERPINA1, SERPINA10, SERPINA3, SERPINA4, SERPINA5, SERPINA6, SERPINA7, SERPINB1, SERPINB12, SERPINB13, SERPINB4, SERPINB6, SERPINB7, SERPINB8, SERPINC1, SERPIND1, SERPINF1, SERPINF2, SERPING1, SERPINH1, SET, SETSIP, SFN, SGCE, SH3GLB2, SHOC2, SHROOM3, SIAE, SIK3, SIMC1, SIRAL2, SIX3, SKOR1, SLC4A1, SLC9A6, SLC9C1, SLF2, SMAD7, SND1, SNX25, SOD1, SOD3, SORL1, SOX11, SOX4, SP110, SPECC1L, SPIDR, SPOCK2, SPP1, SPP2, SPTAN1, SPTBN1, SPTLC1, SRC, SREK1, SRP68, SRSF1, SRSF10, SRSF11, SRSF2, SRSF3, SRSF5, SRSF6, SRSF7, SRSF8, SSB, SSH3, SSR1, ST13, STAT1, STAT6, STK24, STK26, STK39, STOM, STOML3, SUB1, SUCLG1, SUPT6H, SUSD2, SVIL, SYCP1, SYNE1, SYNE3, SYNPO2, SYPL1, TACSTD2, TAGLN2, TBCD, TBX3, TCOF1, TCP1, TEK, TF, TGFBI, TGM2, TGM3, THBS1, THBS2, THBS4, TICAM2, TJAP1, TJP2, TKFC, TKT, TLN1, TMC3, TMC7, TMED10, TMEM40, TMF1, TMTC1, TNC, TNF, TNFAIP2, TNXB, TPI1, TPM3, TPP1, TRA2A, TRA2B, TRAP1, TRIM16, TRIM25, TRIM72, TRIML1, TRPA1, TRPS1, TTBK1, TTBK2, TTLL12, TTN, TTR, TUBA1A, TUBA1B, TUBA1C, TUBA4A, TUBB, TUBB2A, TUBB2B, TUBB3, TUBB4A, TUBB4B, TUBB6, TUT4, TXN, TXNRD1, U2AF2, UBA1, UBA52, UBA7, UBB, UBC, UBE2H, UBR4, UCHL3, UGP2, UGT1A1, UGT1A6, UMOD, UNC5A, UPF2, UPK2, UPK3A, UPP2, UQCRC2, USO1, USP31, USP5, USPL1, UTRN, VANGL1, VASN, VCL, VCP, VDAC1, VIM, VMO1, VPS13B, VPS13C, VPS16, VPS35, VPS4B, VSX1, VTN, VWA1, VWA3A, VXN, WASHC5, WDR1, WDR35, WDR47, WNT7A, WNT8B, WWC3, XPO1, XRCC5, XRCC6, YBX2, YWHAB, YWHAE, YWHAG, YWHAH, YWHAQ, YWHAZ, ZAN, ZFAND4, ZG16B, ZNF169, ZNF281, ZNF282, ZNF717, ZRANB1
